Gene lists read by software from the paper's tables and supplementary files (Rummagene). Names were converted to human gene symbols, whatever the organism studied; row order is not kept.

Genes (5): DBH, DDC, GAPDH, PNMT, TH
Column: mmc1.xlsx-Sheet1-Gene

Paper: PMC13579568
